Paper: PMC13714516
Gene lists read by software from the paper's tables and supplementary files (Rummagene). Names were converted to human gene symbols, whatever the organism studied; row order is not kept.

Column: v1.xml-TABLE_1-Name
Genes (5): AASDHPPT CD36 CRYGD NDUFAB1 PPIG
